Gene lists read by software from the paper's tables and supplementary files (Rummagene). Names were converted to human gene symbols, whatever the organism studied; row order is not kept.

Genes (44): NF1, ARF1, ATM, CHEK2, FLT4, RAD51B, RET, GNAQ, BRIP1, CDKN2A, JUN, NOTCH1, POLD1, MTHFR, CTNNB1, BRCA2, DNMT3B, MLH3, BMPR1A, SCG5, EGFR, HSPH1, IDH1, FLT1, APC, MSH6, PMS2, ERBB3, DNMT3A, BRCA1, RB1, MUS81, RAD51C, MLH1, BARD1, FLT3, RAD50, AR, PTEN, MUTYH, KRAS, MSH2, POLE, KDM4C
Column: CAC2-42-481-s003.xlsx-Supp_Table_S3-Unnamed_6
Caption: patients diagnosed at age 40 or younger. We investigated 71 EORC patients (Supplementary Table **S1**)  Supporting information  Click here for additional data file

Genes (7): ATM, CDKN2A, MUTYH, PMS2, MSH2, APC, POLD1
Column: CAC2-42-481-s003.xlsx-Supp_Table_S4-Supplementary_Table_S4_Primer_set_sequences_used_to_confirm_the_variants_identified_by_tNGS_target_next-generation_sequencing_using_Sanger_sequencing
Caption: patients diagnosed at age 40 or younger. We investigated 71 EORC patients (Supplementary Table **S1**)  Supporting information  Click here for additional data file

Genes (43): RET, MTHFR, EGFR, ERBB3, MSH2, MUS81, MLH3, PTEN, NOTCH1, FLT1, CHEK2, DNMT3B, IDH1, CTNNB1, FLT4, JUN, RAD50, ARF1, MUTYH, KDM4C, POLD1, ATM, HSPH1, RAD51B, GNAQ, CDKN2A, FLT3, BRCA2, RAD51C, DNMT3A, AR, SCG5, POLE, BARD1, MLH1, RB1, BRCA1, KRAS, BMPR1A, BRIP1, APC, MSH6, NF1
Column: CAC2-42-481-s003.xlsx-Supp_Table_S6-Unnamed_8
Caption: patients diagnosed at age 40 or younger. We investigated 71 EORC patients (Supplementary Table **S1**)  Supporting information  Click here for additional data file

Genes (9): MUTYH, MSH2, POLD1, BMPR1A, POLE, APC, MSH6, PMS2, MLH1
Column: CAC2-42-481-s003.xlsx-Supp_Table_S6-Unnamed_10
Caption: patients diagnosed at age 40 or younger. We investigated 71 EORC patients (Supplementary Table **S1**)  Supporting information  Click here for additional data file

Genes (12): EIF2AK4, RPS6KB2, ATM, LRP5, MTOR, FZD10, RYR2, MCC, ETV4, MLH1, MAST2, RYR3
Column: CAC2-42-481-s003.xlsx-Supp_Table_S6-Unnamed_11
Caption: patients diagnosed at age 40 or younger. We investigated 71 EORC patients (Supplementary Table **S1**)  Supporting information  Click here for additional data file

Genes (15): CDKN2A, BRCA2, CDK4, MSH2, BRIP1, PALB2, BRCA1, APC, MUTYH, CDH1, ATM, CHEK2, RAD51C, PMS2, TP53
Column: CAC2-42-481-s003.xlsx-Supp_Table_S6-Unnamed_12
Caption: patients diagnosed at age 40 or younger. We investigated 71 EORC patients (Supplementary Table **S1**)  Supporting information  Click here for additional data file

Genes (5): MSH6, MUTYH, APC, MSH2, MLH1
Column: CAC2-42-481-s003.xlsx-Supp_Table_S6-Unnamed_13
Caption: patients diagnosed at age 40 or younger. We investigated 71 EORC patients (Supplementary Table **S1**)  Supporting information  Click here for additional data file

Genes (21): NBN, MSH6, ATM, FANCD2, CHEK2, FANCM, PMS1, BRCA1, FLCN, XPC, MSH2, RB1, SLX4, DICER1, NF2, BMPR1A, FANCA, BRCA2, APC, PALB2, NSD1
Column: CAC2-42-481-s003.xlsx-Supp_Table_S6-Unnamed_14
Caption: patients diagnosed at age 40 or younger. We investigated 71 EORC patients (Supplementary Table **S1**)  Supporting information  Click here for additional data file

Paper: PMC9118063
